Paper: PMC8212152
Gene lists read by software from the paper's tables and supplementary files (Rummagene). Names were converted to human gene symbols, whatever the organism studied; row order is not kept.

Column: mmc1.docx-0-Gene_names
Caption: Multimedia component 1
Genes (376): REEP5 RPN1 DECR2 RAE1 LAP3 AASS SKP1 PNPT1 NDUFS2 RPL3 C11orf68 EXOC1 DTYMK EXOC3 TPI1 RPS3A GOT2 PMPCB ACOX1 NAP1L1 IDH1 RPS12 SMC2 RPL11 CDK2 TXN C8orf82 TFB1M ACAD9 XPO5 DDX6 MRPS9 RARS2 PMPCA HACL2 PRDX5 MCMBP FLNA EIF3D AGPS TSFM SBNO1 SND1 EXOSC4 LONP2 FANCD2 RPL30 TASOR ATP6V1C1 VRK1 NCAPD2 PRMT1 HSP90AB1 SMS TCP1 AIP PDLIM1 PTGES3 STRAP SRSF9 EIF1AD POLDIP2 EIF5B TSR1 GLO1 RO60 DNAJC7 CPNE3 CDK4 AK2 HNRNPU PPIH PTGR3 MRPL39 CSDE1 EIF3B LUC7L2 SPG7 ALDH5A1 PTPN1 PPP2CB DYNC1H1 NME2 KAT8 CBX3 AARS1 SNRPF NSDHL GNPAT FASN TNPO3 HEATR3 ATP5F1E TPM3 XRCC5 KTI12 SNU13 RPS4X EEF1G MDN1 ACOT1 HNRNPL ETFA DFFA PDCD11 EMG1 ATP5PD TPMT RPL14 XRCC6 HMGCL DR1 MRPL47 SF3B3 HSPA4 SRRT HSD17B10 RPL13A FUBP3 FARS2 RPL37A RPL7A SGF29 BLMH GRPEL2 TRMT61A PPM1G PRPF8 CDKN2AIP DSP DIS3 NSUN2 TRMT2A POLG PPIB HNRNPR MACROD1 RPS3 ACLY PPA1 ECI2 PSMD4 ACAA1 VARS1 SPAG9 DSTN CCT5 SESN1 VPS53 PHGDH PDCD6IP HNRNPA1 VDAC1 HADHA DDX20 PSMB2 PECR PFAS CCT4 RNGTT SPRYD4 MRPS24 XPO1 CTPS1 HNRNPH1 RPL18 CBS GPCPD1 UBL5 RNPEP GAPDH DAZAP1 MCTS1 CDC45 CCT8 OPA3 TUT4 YWHAE SRRM1 AASDHPPT EIF3M HSPH1 PANK1 XRN1 HNRNPLL CDC123 GCN1 MVD PPP4C MTOR CHD8 PRKDC EIF3E CS EIF5 STIP1 PGAM5 GTF2I PUS1 UMPS RPP30 MRPL44 RPS2 GMPS STUB1 PARK7 NCK1 BPGM RRM1 NOP14 RNH1 METTL16 DNAJB1 NME1 EIF4G1 PRDX6 MRPL43 PEBP1 TRMT10C CRLS1 DARS1 MRPL58 VCP GSTK1 HNRNPD HDGF PSMD12 RPS15A TAGLN2 ACTR6 NT5DC3 GMPR2 ANAPC7 TDG IDH2 RPS20 HSPA9 EPRS1 RPS16 CPNE1 PPP6C UBE2N DDB1 RPAP3 MCM6 SLC25A20 AFG3L2 ADSL PITRM1 ADAR HNRNPM TIPRL TBCE THOC6 SGTA XPO6 MCM3 PCBP2 NDUFAB1 PSMC2 SNRPN DDX1 MED15 MAP2K2 SHMT2 MTHFD1L PKM DDX19B RPL18A DDX3Y GLUD1 MRPS12 UBA1 PIN1 MRPL50 CFL1 TRRAP DHX30 PRPF6 EIF5A2 NT5DC1 U2SURP SF3A1 PSMD1 TUBA8 RAC1 MYH9 EEF2 DNA2 HDLBP EIF2S2 ECHS1 GRPEL1 PABPC1 TRAP1 NCAPG2 AHSA1 TCERG1 NTPCR UBE2D4 ILK TRMT61B EIF2S3B DDX5 NELFE RCC2 CHEK1 NUCLEOLIN RACK1 GCDH RPL5 KIF2A VDAC3 ALDH18A1 IMPDH2 SRSF1 MRPL17 EIF3C GAK MRPL24 COPA CKB LRPPRC RPUSD3 TSLIG3B RUVBL1 CCDC25 CAT ATP6V1A UROD MDH2 NIPSNAP2 WDR33 GSPT1 PTPRF SLC25A1 PPP2R5D CHCHD3 RAB21 KHSRP NLE1 ABCF2 FBL PPIA CCT2 DHX9 PSMD11 U2AF2 ENO1 RPS21 HMGCS1 TMOD3 PCNA CSK SRP9 VDAC2 MYO1B TPP2 POLR1A RPL12 ISCU CPSF6 DHX40 AHCY MRPS27 HMGB2 PPP5C IARS1 RTRAF CAPZB SNX1 DYNLL2 TM9SF3 ELAC2 PPA2 SNRNP200
